Source: Rummagene, which extracts columns of genes from supplementary tables. Genes are given as human symbols even where the study used another organism, and not in the table's order.

Genes (61): CCDC127, VEGFA, AQP1, CST3, COL4A2, TNFRSF1A, TNFRSF1B, CYP11B2, TREM2, FGB, FGG, FBF1, TRIM47, SELP, TRIM65, SORL1, VCAM1, CNOT10, CA4, NOS3, MRPL38, PLAT, AGT, TNF, ICAM1, EPHA1, MS4A6A, AARS1, PLEKHG1, PMF1, IL1A, MMP3, APOE, WBP2, PICALM, SLC25A44, CD33, MMP9, VEGFC, ACOX1, CH25H, MMP2, IL1B, CD2AP, TGFB1, NPPB, CLDN5, MTHFR, BDNF, AGTR1, FBN2, CR1, IL6, FGA, CRP, FRMD1, CLU, ABCA7, ASB7, BIN1, ACE
Column: ijms-25-08113.nxml-Table_A2-Gene

Genes (7): CD2AP, BIN1, AARS1, VEGFA, TNFRSF1A, ACOX1, ASB7
Column: ijms-25-08113.nxml-Table_A3-Oligonucleotide

Paper: PMC11311284
